Gene lists read by software from the paper's tables and supplementary files (Rummagene). Names were converted to human gene symbols, whatever the organism studied; row order is not kept.

Genes (100): EIF4G1, DCAF17, GCH1, NOTCH3, SLC6A3, CLU, DNAJC5, TAF1, MARK2, TBK1, ADAM10, VCP, TH, PSAP, CSF1R, TOMM40, CST3, ATM, GRN, SLC30A10, CR1, PANK2, PARK7, EPHA1, TARDBP, TOR1A, SNCA, PLA2G6, LRRK2, GIGYF2, PSEN1, VPS35, DCTN1, DNAJC13, TYROBP, PTK2B, CFL1, TBP, MAPT, CHCHD10, C19orf12, HNRNPA1, FIG4, APOE, ATP1A3, POLG, CHMP2B, RAD51, SYNJ1, SOD1, PICALM, FUS, CHCHD2, WDR45, MS4A6A, DNMT1, TPP1, CP, SPR, TMEM230, ERBB4, FBXO7, PRNP, VAPB, MS4A4E, PRKRA, SPG11, BACE1, PSEN2, GBA1, PRKN, DCC, ATXN2, C9orf72, UCHL1, CTSD, CD2AP, VPS13C, ANG, DNAJC6, UBE3A, BIN1, SQSTM1, CD33, FTL, HTRA2, SORL1, ATP6AP2, AKT1, ABCA7, ALS2, APP, PINK1, OPTN, SNCB, TREM2, ADORA1, ELAVL1, ATP13A2, EPHA4
Column: Table_1.docx-0-Gene_symbol
Caption: Altogether, 127 genes ( **Supplementary Table 1**)  Click here for additional data file

Paper: PMC6837163
